Source: Rummagene, which extracts columns of genes from supplementary tables. Genes are given as human symbols even where the study used another organism, and not in the table's order.

Genes (93): RECQL4, CDC73, FANCA, FANCF, PMS1, FLCN, DDB2, RAD51D, ALK, NBN, PHOX2B, GPC3, ERCC3, MAX, RUNX1, SBDS, APC, TSC2, CEP57, CYLD, MET, AIP, BMPR1A, VHL, STK11, PRF1, WT1, PRKAR1A, XPC, PTEN, SMARCB1, BRIP1, PALB2, BUB1B, ERCC4, SDHC, TSC1, RAD51C, SDHAF2, FANCL, HRAS, NF2, XPA, RB1, CDKN1C, FANCD2, EXT1, CEBPA, SUFU, SLX4, BRCA1, MUTYH, TP53, FANCM, EZH2, MEN1, SMAD4, TMEM127, FANCC, GATA2, FANCE, FANCB, HNF1A, RET, CDH1, MSH6, EXT2, DIS3L2, BAP1, ERCC5, EGFR, EPCAM, FANCI, KIT, CDK4, BRCA2, PTCH1, MLH1, DICER1, NF1, PMS2, BLM, ERCC2, SDHD, FH, WRN, RHBDF2, FANCG, CDKN2A, MSH2, ATM, NSD1, CHEK2
Column: 13104_2015_1725_MOESM2_ESM.docx-0-Gene_Name

Paper: PMC4673747
